Gene lists read by software from the paper's tables and supplementary files (Rummagene). Names were converted to human gene symbols, whatever the organism studied; row order is not kept.

Genes (190): ABCB6, ABLIM2, ACBD7, ACTN1, ACTR3B, ADAM23, ADCY5, ADGRL1, ADORA2A, ADRA2C, AKAP12, AMPD2, ANGPTL4, ANK2, ANO3, ANP32E, AP2A2, ARHGEF12, ARHGEF17, ARHGEF9, ARRB1, ATF6B, ATP2B1, ATXN2L, BAG3, C2orf80, CA12, CACNG3, CACNG4, CALB1, CAP2, CD200, CDC25B, CELF2, CELF4, CHD4, CHRM1, CIC, CLASP2, COX7A1, CPNE1, CRACDL, CRTC1, CRY2, CSDC2, DCAF8, DDX3X, DLGAP4, DLST, DNAJC6, DNM1L, DPP6, DRD1, DRD2, EDC4, EDNRB, EFEMP1, EIF2A, EIF3E, ELMOD1, EXOSC10, F3, FAM171B, FAM219B, FGF13, FLCN, FMC1-LUC7L2, FRRS1L, G3BP2, GABBR2, GABRA5, GABRG2, GAD2, GALNT17, GGT7, GLS, GNAL, GOLGA8B, GRIPAP1, GSTA4, GSTM1, GUCY1B1, HMGN1, HNRNPH1, HP1BP3, ICAM5, ID4, ILF3, INPP5A, INTS11, ITPR1, KCNQ2, KNDC1, LDB1, LGI1, LHFPL6, LMO3, LONRF2, LRP1, LRPPRC, LRRC10B, LSAMP, LZTS1, MAP2K1, MAPK1, MBTPS1, MCFD2, MEF2D, MGAT3, MLLT1, MPRIP, MTPN, MXRA7, MYO5A, NPEPPS, NRSN1, NTSR2, OXCT1, PAM, PARM1, PITPNM3, PJA1, PKIA, PLCG1, PLPP3, PLPPR3, PNMT, POGZ, POLR2A, PPP6R2, PRKAR2B, PRKCB, PRPF8, PRRC2B, PSD3, PTPRZ1, R3HDM2, RAB3C, RABL6, RAF1, RAP1GAP2, RAPGEF1, RBM25, RBM5, RBM6, RBP4, RGS9, RIMS4, RNF114, RNF146, RPS6KA4, RUSF1, SALL2, SAMD14, SCN2B, SCN3B, SEZ6, SF3B1, SIX3, SLC1A4, SLC32A1, SLC4A3, SMARCA2, SNCA, SPATA20, SPEF1, SPON1, SPRY2, SPSB3, SRRM1, SRSF3, ST8SIA3, STAT5B, SUB1, SUN1, SYNGAP1, SYT13, TESC, TGOLN2, TMEM47, TOP2B, TRIM9, TSC2, TTYH3, UBE2G2, ULK1, UNC13A, UPF3A, VARS2, WAC
Column: Table6.DOCX-0-Names_of_genes
Caption: Click here for additional data file

Paper: PMC10587557
